Source: Rummagene, which extracts columns of genes from supplementary tables. Genes are given as human symbols even where the study used another organism, and not in the table's order.

Genes (5): C2, C3, C4A, CD1A, CD1D
Column: JAM-120-588-s003.docx-5-Step-up_Diet
Caption: Table S1‐1. Traditional (corn‐based) adaptation fed to steers. Table S1‐2. RAMP‐based adaptation diets fed in a 1‐ration system to steers. Table S2‐1. Significant OTUs associated with corn‐based adaptation step‐up diets prior to and after the shift in microbial community composition identified between step3 and step4. Table S2‐2. Significant OTUs associated with RAMP‐adaptation step‐up diets prior to and after the shift in microbial community composition identified between step1 and step2. Table S2‐3. Significant OTUs associated with RAMP‐adaptation step‐up diets prior to and after the shift in microbial community composition identified between step2 and step3. Table S3. Proportion of shared sequences between corn‐based adaptation and RAMP‐adaption step‐up diets. Table S4. Proportion of shared OTUs between corn‐based adaptation and RAMP‐adaption step‐up diets  Click here for additional data file

Genes (6): C2, C3, C4A, CD1A, CD1D, CFTR
Column: JAM-120-588-s003.docx-5-Step-up_Diet_1; JAM-120-588-s003.docx-6-Step-up_Diet

Paper: PMC4785609
